Paper: PMC11795398
Gene lists read by software from the paper's tables and supplementary files (Rummagene). Names were converted to human gene symbols, whatever the organism studied; row order is not kept.

Column: fvets-11-1498964.nxml-Table_2-Feline_immunophenotyping_panel
Genes (8): CD8A, CD44, CD5, CD4, NCAM1, CR2, SELPLG, CD14
